Gene lists read by software from the paper's tables and supplementary files (Rummagene). Names were converted to human gene symbols, whatever the organism studied; row order is not kept.

Genes (14): ANKRD11 COL2A1 CSNK2B EFTUD2 IRF6 MED13L MEIS2 NEDD4L PC POLR1F PRKCI SATB2 STAG2 ZC4H2
Column: main.nxml-Table_1-Gene

Genes (990): A1BG AAK1 ABCA1 ABCA13 ABCA2 ABCC12 ABCC6 ABCD3 ABCF1 ABL1 ABL2 ABRA ACADL ACAP3 ACD ACLY ACO1 ACOT12 ACSM1 ACTB ACTL6A ACTN3 ACTR8 ADAMTS4 ADAMTSL4 ADARB2 ADCY8 ADGRA3 ADHFE1 ADNP AGBL2 AGFG2 AHNAK2 AK3 AK9 AKAP8L AKR1C1 ALB ALMS1 AMER2 AMOTL1 ANGPTL7 ANKRD11 ANKRD13B ANKRD17 ANKRD24 ANKRD26 ANKRD28 ANKRD36 ANKRD37 ANKRD44 ANKS1B ANXA10 AP2M1 AP5Z1 APOL4 AQP8 ARF4 ARHGAP20 ARHGAP24 ARHGDIG ARID1A ARL9 ARPC1B ASAP1 ASPDH ASTN2 ATF7IP ATG2A ATOSB ATP13A4 ATP4A ATP6V1A ATXN1 ATXN7L3 AURKA AUTS2 B4GALT7 BAHD1 BARHL2 BAZ1B BAZ2B BBS10 BBS9 BCAR3 BCKDK BCL2L1 BCL9L BCOR BCS1L BDP1 BHLHE40 BIRC6 BIVM-ERCC5 BLM BMP1 BOP1 BRCA2 BRD10 BRIP1 BRPF1 BRSK2 BSN BUB1 C11orf65 C1RL C2orf69 C5 C8B C8orf76 CABIN1 CABP4 CACNA1D CACNA1E CACNA1G CACNA1H CACNB1 CAD CAMK2G CAMSAP2 CAMTA1 CAPG CARMIL1 CARMIL2 CASKIN2 CASP10 CASP4 CASS4 CBL CCDC106 CCDC136 CCDC141 CCDC15 CCDC34 CCDC86 CCDC88A CCDC88C CCNF CDC5L CDH11 CDH2 CDH26 CDHR3 CDHR5 CDKL5 CDKN1C CDKN2AIP CDV3 CELSR1 CEP126 CEP192 CERS6 CFAP251 CFAP299 CFAP46 CFAP61 CHD1 CHD1L CHD3 CHD4 CHD7 CHIT1 CILP2 CLK3 CLRN2 CLTC CMYA5 CNGB1 CNOT12 COL11A1 COL17A1 COL24A1 COL2A1 COL4A2 COL5A3 COL6A2 CORIN COX7A2L CPED1 CPHXL CPNE7 CPSF1 CREBBP CRISPLD2 CRYAA CRYZ CSMD1 CSNK2B CTCF CTNNA1 CTNND1 CTSD CTSZ CTU2 CUL7 CYBC1 CYP27C1 CYP4F3 CYSLTR2 DACT1 DAPK3 DAXX DBN1 DCAF12L2 DCAF15 DCAF4 DCHS1 DCLRE1B DDIAS DDX27 DENND1A DENND4B DENND4C DEPDC5 DERPC DGCR8 DHX34 DHX58 DISP1 DISP3 DKKL1 DLG2 DMRT1 DNAAF5 DNAH11 DNAH14 DNAH5 DNAJC10 DNMBP DOC2A DOCK1 DRC3 DSC2 DST DVL1 DYNC1H1 DYNC1I2 DYNC2LI1 DYRK1A E2F6 E2F8 EBF2 EBF3 ECE1 ECM2 ECT2L EDIL3 EEA1 EEIG1 EFCAB12 EFTUD2 EGF EGFL7 EHMT1 EHMT2 EIF3A EIF4A2 ELAVL3 EMILIN2 EML2 EP400 EPB41L5 EPHB3 EPHB4 ERI1 ESPL1 ESS2 ESYT1 ETV1 ETV3 EVX1 EXD3 EXOSC5 EXT2 EYA1 F7 FAM114A2 FAM131A FAM3C FAM76B FANCD2 FAT1 FBL FBN2 FBXL3 FBXO11 FBXO32 FBXO43 FBXO8 FCGBP FCGRT FGF18 FGFR3 FHIP1A FIBP FIMP1 FLNB FMNL3 FMOD FNDC7 FOXD2 FOXP1 FOXR1 FPR2 FRRS1L FRY FSD1L FSIP2 FXR1 FZD8 FZD9 G6PC3 GAD2 GAL3ST4 GALNT18 GALNTL6 GATA5 GCC2 GCKR GCN1 GEM GIGYF1 GIGYF2 GLUD2 GNB2 GOLGA1 GOT2 GPR146 GPR150 GPRIN2 GRHL3 GRIN1 GRIN2A GRM7 GTSE1 H1-5 H2AC1 H2AC15 H3-3A H4C3 H6PD HBS1L HCN4 HDAC7 HDAC8 HDAC9 HEATR1 HEATR5B HEG1 HEPH HERC5 HFE HFM1 HHLA1 HIC2 HIF3A HIPK2 HIPK3 HIVEP1 HK1 HK2 HNRNPK HOXC4 HOXD8 HPSE HSD17B14 HSH2D HSPA1L HSPA2 HUS1 HUWE1 IFNA5 IFT122 IFT140 IFT80 IGF2R IGFBP6 IGFN1 IGSF6 IGSF9B IKZF1 IL22RA1 IMPG1 INPP4A INPPL1 INSRR INTS1 INVS IPO8 IPO9 IRF6 IRGC IRS1 ITGB4 ITPRID2 IWS1 JADE1 JAG2 JOSD1 JPH3 KAT6B KAZN KCNIP1 KCNJ15 KCNK3 KCNMA1 KDM4C KDM5A KDM5C KDM6B KIAA1143 KIAA1217 KIAA1549L KIAA1614 KIAA1755 KIDINS220 KIF21A KIF5B KIF7 KLK3 KMT2A KMT2D KNDC1 KPNA1 KREMEN1 KRT27 KRT36 KRT40 KRT71 KRTAP13-3 LAMA1 LAMA4 LAMB1 LARGE1 LAS1L LBR LCA5 LIFR LILRA1 LILRB1 LIN7C LLGL2 LMLN LONP1 LONP2 LPP LRATD1 LRFN3 LRRC49 LRRC73 LRRIQ1 LRTM2 LRWD1 LTA LTBP2 LZTR1 MAB21L2 MACF1 MAEL MAF MARCHF7 MARK2 MAX MBD3 MCF2L MCM5 MCOLN1 MCOLN2 MCU MDN1 MECOM MED12 MED13L MED24 MEIS2 MEN1 MEST MEX3C MGA MGAT5 MIB1 MICAL2 MIDN MIPOL1 MKNK1 MMP14 MMP17 MMP9 MMRN2 MN1 MOB1B MPL MROH9 MSI1 MTRF1 MUC16 MUC17 MUC4 MVD MVP MYCBPAP MYH3 MYH6 MYO15A MYO1E MYO5C MYO7B MYO9A MYRIP NAA25 NAV3 NBEAL2 NBR1 NCOR1 NEB NECTIN3 NEDD4L NEIL1 NEK7 NEK8 NEUROG2 NFRKB NHERF2 NIBAN2 NIPBL NKIRAS1 NLGN2 NLRP1 NLRP10 NLRP6 NOL11 NONO NOP56 NOS1 NOTCH2 NOX5 NPAS4 NPEPPS NPFFR1 NRF1 NUBP2 NUCB2 NUDT7 NUMBL NUP88 NUP98 NUTM1 OBSCN OFD1 OLFM1 OR2V2 OR4X1 OR5K2 OR5T1 OR6C75 OSBPL9 OSGEPL1 OSR1 OTOA OXA1L OXCT1 P2RX5 PADI1 PANX1 PAPPA PARD3 PARP16 PARP6 PATJ PATZ1 PAX8 PBX1 PC PCBP1 PCDHA1 PCDHA4 PCDHAC1 PCGF1 PDE6B PDP2 PDZD7 PEG3 PER1 PERM1 PGD PGLYRP4 PGM2 PHF21B PHIP PI4K2B PIAS1 PIEZO2 PIGO PIK3AP1 PIK3C2B PIK3CA PIK3CG PIK3R6 PITRM1 PKHD1L1 PKN1 PLA2G3 PLD2 PLD3 PLEC PLEKHM2 PLEKHM3 PLK4 PLXNA2 PLXNB2 PNPLA2 POFUT2 POLE POLM POLR1B POLR1F POLR2A POLR2B POMT2 POPDC3 PPFIA3 PPM1J PPP1R21 PPP2R1A PPP2R5D PPP4R3A PPP6C PRDM13 PRDM16 PREP PRICKLE1 PRKCI PRKDC PRMT9 PRR12 PRR14L PRRC2B PRRC2C PRTG PRUNE2 PSD PSG8 PSMC3 PSMD13 PTCH1 PTPN7 PTPRB PTPRF PTPRU PUF60 PWP1 PXDNL PXYLP1 PYCR2 PYGM R3HCC1L RAB24 RAB31 RAD51 RAI1 RALGAPA1 RANBP17 RAPGEF1 RAPGEF3 RAPH1 RBBP6 RBM10 RBM47 RBMS1 RBX1 REEP3 REG4 RERE RESF1 REXO1 RFC5 RFX1 RFX8 RGS3 RHPN1 RIPOR3 RLF RMDN2 RNF10 RNF111 RNF123 RNF144A RNF208 RNF213 RNF39 ROR1 RP1 RPL12 RPL5 RPRD1A RPRD2 RPS2 RPS6 RPUSD1 RPUSD4 RTN4RL1 RUSF1 RYR1 SAMD4A SAMD4B SAP130 SARDH SATB2 SBNO2 SCAF11 SCAF4 SCAF8 SCAMP2 SCAP SDR42E2 SEC16A SEC24B SEMA3G SEMA4F SEMA5B SEMA7A SERPINA1 SERPINA12 SERPINB3 SETBP1 SETD6 SF1 SF3B4 SFR1 SFTPA2 SGSM2 SGTB SH2D5 SH3BP1 SH3GL1 SIGIRR SIK3 SIKE1 SIN3A SIN3B SIRPA SIRPG SKIC3 SKIL SKOR1 SLC18A1 SLC22A1 SLC22A2 SLC25A23 SLC25A35 SLC25A41 SLC26A6 SLC2A9 SLC30A6 SLC35G5 SLC49A4 SLC4A1 SLC4A4 SLC5A8 SLC5A9 SLC6A19 SLC6A2 SLC7A14 SLC9A2 SLIT1 SMAD4 SMARCB1 SMC1A SMC3 SMC5 SMC6 SMURF2 SNAI1 SNAPC5 SNCAIP SND1 SNF8 SNIP1 SNRPB SNX1 SNX13 SNX32 SNX8 SOCS5 SOS1 SOS2 SOX11 SOX17 SOX18 SOX5 SP3 SP6 SPACDR SPATA13 SPATA20 SPATA31D1 SPATA31H1 SPECC1L SPEG SPG11 SPG7 SPHKAP SPPL2C SPTA1 SREK1 SRPK1 SRPRB SSBP3 SSH1 STAG2 STAMBP STARD9 STK40 STPG3 STXBP5 SUGP2 SUPT16H SVEP1 SWAP70 SYNE1 SYTL2 TACC2 TACR1 TAF2 TAF4 TAF5L TANC1 TANC2 TAPBP TAS2R19 TAS2R41 TBC1D22B TBC1D32 TBXAS1 TCAIM TCF12 TCOF1 TDRD12 TDRD15 TDRD6 TECTA TEK TESMIN TET3 TEX2 TFIP11 TFRC TGFBR1 TGFBR2 THADA THAP3 THBS2 THBS3 TIAL1 TICRR TIGD1 TKFC TLL1 TLN2 TLR5 TLR6 TM9SF3 TMCC2 TMED5 TMEM132D TMEM139 TMEM205 TMEM260 TMEM37 TMEM63B TMPRSS11D TNFRSF6B TNFRSF8 TNKS TOE1 TPD52L3 TPP1 TPRG1 TPRG1L TRAF7 TRAPPC12 TRIM15 TRIM27 TRIM47 TRIM7 TRMT44 TRPC4AP TRPM5 TRPM7 TRPM8 TSHZ3 TSPAN15 TSPAN33 TTC21B TTC22 TTC29 TTC6 TTN TUBB4A TUT7 TXLNA TXNRD2 U2AF1 U2AF2 UBAP2L UBE2S UBL3 UBN2 ULK1 ULK3 UMODL1 UNC13A UNC5C UNC79 UPB1 URB1 URB2 USH1C USP24 USP9X UTF1 UTRN VAMP7 VAT1 VEZF1 VPS50 VRK2 VSNL1 VWA3B VXN WDFY3 WDR26 WDR46 WDR47 WDR5 WDR62 WDR74 WDR81 WDR90 WIZ XPR1 XTBD1 YBX1 YIF1A YPEL5 YTHDF1 YTHDF3 YY1 ZBED3 ZBED4 ZBTB11 ZBTB21 ZBTB47 ZC2HC1B ZC3H11A ZC3H18 ZC3H7B ZC4H2 ZFHX4 ZFYVE26 ZGRF1 ZMYM4 ZMYND11 ZMYND8 ZNF106 ZNF175 ZNF256 ZNF287 ZNF319 ZNF346 ZNF365 ZNF385C ZNF397 ZNF418 ZNF425 ZNF460 ZNF469 ZNF503 ZNF507 ZNF518B ZNF600 ZNF608 ZNF638 ZNF655 ZNF732 ZNF765 ZNF77 ZNF844 ZSCAN12 ZZEF1
Column: mmc2.xlsx-Table_S4-Unnamed_5

Genes (992): A1BG AAK1 ABCA1 ABCA13 ABCA2 ABCC12 ABCC6 ABCD3 ABCF1 ABL1 ABL2 ABRA ACADL ACAP3 ACD ACLY ACO1 ACOT12 ACSM1 ACTB ACTL6A ACTN3 ACTR8 ADAMTS4 ADAMTSL4 ADARB2 ADCY8 ADGRA3 ADGRE5 ADHFE1 ADNP AGBL2 AGFG2 AHNAK2 AK3 AK9 AKAP8L AKR1C1 ALB ALMS1 AMER2 AMOTL1 ANGPTL7 ANKRD11 ANKRD13B ANKRD17 ANKRD24 ANKRD26 ANKRD28 ANKRD36 ANKRD37 ANKRD44 ANKS1B ANXA10 AP2M1 AP5Z1 APOL4 AQP8 ARF4 ARHGAP20 ARHGAP24 ARHGDIG ARID1A ARL9 ARPC1B ASAP1 ASPDH ASTN2 ATF7IP ATG2A ATOSB ATP13A4 ATP4A ATP6V1A ATXN1 ATXN7L3 AURKA AUTS2 B4GALT7 BAHD1 BARHL2 BAZ1B BAZ2B BBS10 BBS9 BCAR3 BCKDK BCL2L1 BCL9L BCOR BCS1L BDP1 BHLHE40 BIRC6 BIVM-ERCC5 BLM BMP1 BOP1 BRCA2 BRD10 BRIP1 BRPF1 BRSK2 BSN BUB1 C11orf65 C1RL C2orf69 C5 C8B C8orf76 CABIN1 CABP4 CACNA1D CACNA1E CACNA1G CACNA1H CACNB1 CAD CAMK2G CAMSAP2 CAMTA1 CAPG CARMIL1 CARMIL2 CASKIN2 CASP10 CASP4 CASS4 CBL CCDC106 CCDC136 CCDC141 CCDC15 CCDC34 CCDC86 CCDC88A CCDC88C CCNF CDC5L CDH11 CDH2 CDH26 CDHR3 CDHR5 CDKL5 CDKN1C CDKN2AIP CDV3 CELSR1 CEP126 CEP192 CERS6 CFAP251 CFAP299 CFAP46 CFAP61 CHD1 CHD1L CHD3 CHD4 CHD7 CHIT1 CILP2 CLK3 CLRN2 CLTC CMYA5 CNGB1 CNOT12 COL11A1 COL17A1 COL24A1 COL2A1 COL4A2 COL5A3 COL6A2 CORIN COX7A2L CPED1 CPHXL CPNE7 CPSF1 CREBBP CRISPLD2 CRYAA CRYZ CSMD1 CSNK2B CTCF CTNNA1 CTNND1 CTSD CTSZ CTU2 CUL7 CYBC1 CYP27C1 CYP4F3 CYSLTR2 DACT1 DAPK3 DAXX DBN1 DCAF12L2 DCAF15 DCAF4 DCHS1 DCLRE1B DDIAS DDX27 DENND1A DENND4B DENND4C DEPDC5 DERPC DGCR8 DHX34 DHX58 DISP1 DISP3 DKKL1 DLG2 DMRT1 DNAAF5 DNAH11 DNAH14 DNAH5 DNAJC10 DNMBP DOC2A DOCK1 DRC3 DSC2 DST DVL1 DYNC1H1 DYNC1I2 DYNC2LI1 DYRK1A E2F6 E2F8 EBF2 EBF3 ECE1 ECM2 ECT2L EDIL3 EEA1 EEIG1 EFCAB12 EFTUD2 EGF EGFL7 EHMT1 EHMT2 EIF3A EIF4A2 ELAVL3 EMILIN2 EML2 EP400 EPB41L5 EPHB3 EPHB4 ERI1 ESPL1 ESS2 ESYT1 ETV1 ETV3 EVX1 EXD3 EXOSC5 EXT2 EYA1 F7 FAM114A2 FAM131A FAM3C FAM76B FANCD2 FAT1 FBL FBN2 FBXL3 FBXO11 FBXO32 FBXO43 FBXO8 FCGBP FCGRT FGF18 FGFR3 FHIP1A FIBP FIMP1 FLNB FMNL3 FMOD FNDC7 FOXD2 FOXP1 FOXR1 FPR2 FRRS1L FRY FSD1L FSIP2 FXR1 FZD8 FZD9 G6PC3 GAD2 GAL3ST4 GALNT18 GALNTL6 GATA5 GCC2 GCKR GCN1 GEM GIGYF1 GIGYF2 GLUD2 GNB2 GOLGA1 GOT2 GPR146 GPR150 GPRIN2 GRHL3 GRIN1 GRIN2A GRM7 GTSE1 H1-5 H2AC1 H2AC15 H3-3A H4C3 H6PD HBS1L HCN4 HDAC7 HDAC8 HDAC9 HEATR1 HEATR5B HEG1 HEPH HERC5 HFE HFM1 HHLA1 HIC2 HIF3A HIPK2 HIPK3 HIVEP1 HK1 HK2 HNRNPK HOXC4 HOXD8 HPSE HSD17B14 HSH2D HSPA1L HSPA2 HUS1 HUWE1 IFNA5 IFT122 IFT140 IFT80 IGF2R IGFBP6 IGFN1 IGSF6 IGSF9B IKZF1 IL22RA1 IMPG1 INPP4A INPPL1 INSRR INTS1 INVS IPO8 IPO9 IRF6 IRGC IRS1 ITGB4 ITPRID2 IWS1 JADE1 JAG2 JOSD1 JPH3 KAT6B KAZN KCNIP1 KCNJ15 KCNK3 KCNMA1 KDM4C KDM5A KDM5C KDM6B KIAA1143 KIAA1217 KIAA1549L KIAA1614 KIAA1755 KIDINS220 KIF21A KIF5B KIF7 KLK3 KMT2A KMT2D KNDC1 KPNA1 KREMEN1 KRT27 KRT36 KRT40 KRT71 KRTAP13-3 LAMA1 LAMA4 LAMB1 LARGE1 LAS1L LBR LCA5 LIFR LILRA1 LILRB1 LIN7C LLGL2 LMLN LONP1 LONP2 LPP LRATD1 LRFN3 LRRC49 LRRC73 LRRIQ1 LRTM2 LRWD1 LTA LTBP2 LZTR1 MAB21L2 MACF1 MAEL MAF MARCHF7 MARK2 MAX MBD3 MCF2L MCM5 MCOLN1 MCOLN2 MCU MDN1 MECOM MED12 MED13L MED24 MEIS2 MEN1 MEST MEX3C MGA MGAT5 MIB1 MICAL2 MIDN MIPOL1 MKNK1 MMP14 MMP17 MMP9 MMRN2 MN1 MOB1B MPL MROH9 MSI1 MTRF1 MUC16 MUC17 MUC4 MVD MVP MYCBPAP MYH3 MYH6 MYO15A MYO1E MYO5C MYO7B MYO9A MYRIP NAA25 NAV3 NBEAL2 NBR1 NCOR1 NEB NECTIN3 NEDD4L NEIL1 NEK7 NEK8 NEUROG2 NFRKB NHERF2 NIBAN2 NIPBL NKIRAS1 NLGN2 NLRP1 NLRP10 NLRP6 NOL11 NONO NOP56 NOS1 NOTCH2 NOX5 NPAS4 NPEPPS NPFFR1 NRF1 NUBP2 NUCB2 NUDT7 NUMBL NUP88 NUP98 NUTM1 OBSCN OFD1 OLFM1 OR2V2 OR4X1 OR5K2 OR5T1 OR6C75 OSBPL9 OSGEPL1 OSR1 OTOA OXA1L OXCT1 P2RX5 PADI1 PANX1 PAPPA PARD3 PARP16 PARP6 PATJ PATZ1 PAX8 PBX1 PC PCBP1 PCDHA1 PCDHA4 PCDHAC1 PCGF1 PDE6B PDP2 PDZD7 PEG3 PER1 PERM1 PGD PGLYRP4 PGM2 PHF21B PHIP PI4K2B PIAS1 PIEZO2 PIGO PIK3AP1 PIK3C2B PIK3CA PIK3CG PIK3R6 PITRM1 PKHD1L1 PKN1 PLA2G3 PLD2 PLD3 PLEC PLEKHM2 PLEKHM3 PLK4 PLXNA2 PLXNB2 PNPLA2 POFUT2 POLE POLM POLR1B POLR1F POLR2A POLR2B POMT2 POPDC3 PPFIA3 PPM1J PPP1R21 PPP2R1A PPP2R5D PPP4R3A PPP6C PRDM13 PRDM16 PREP PRICKLE1 PRKCI PRKDC PRMT9 PRR12 PRR14L PRRC2B PRRC2C PRTG PRUNE2 PSD PSG8 PSMC3 PSMD13 PTCH1 PTPN7 PTPRB PTPRF PTPRU PUF60 PWP1 PXDNL PXYLP1 PYCR2 PYGM R3HCC1L RAB24 RAB31 RAD51 RAI1 RALGAPA1 RANBP17 RAPGEF1 RAPGEF3 RAPH1 RBBP6 RBM10 RBM47 RBMS1 RBX1 REEP3 REG4 RERE RESF1 REXO1 RFC5 RFX1 RFX8 RGS3 RHPN1 RIPOR3 RLF RMDN2 RNF10 RNF111 RNF123 RNF144A RNF208 RNF213 RNF39 ROR1 RP1 RPL12 RPL5 RPRD1A RPRD2 RPS2 RPS6 RPUSD1 RPUSD4 RTN4RL1 RUSF1 RYR1 SAMD4A SAMD4B SAP130 SARDH SATB2 SBNO2 SCAF11 SCAF4 SCAF8 SCAMP2 SCAP SDR42E2 SEC16A SEC24B SEMA3G SEMA4F SEMA5B SEMA7A SEPTIN2 SERPINA1 SERPINA12 SERPINB3 SETBP1 SETD6 SF1 SF3B4 SFR1 SFTPA2 SGSM2 SGTB SH2D5 SH3BP1 SH3GL1 SIGIRR SIK3 SIKE1 SIN3A SIN3B SIRPA SIRPG SKIC3 SKIL SKOR1 SLC18A1 SLC22A1 SLC22A2 SLC25A23 SLC25A35 SLC25A41 SLC26A6 SLC2A9 SLC30A6 SLC35G5 SLC49A4 SLC4A1 SLC4A4 SLC5A8 SLC5A9 SLC6A19 SLC6A2 SLC7A14 SLC9A2 SLIT1 SMAD4 SMARCB1 SMC1A SMC3 SMC5 SMC6 SMURF2 SNAI1 SNAPC5 SNCAIP SND1 SNF8 SNIP1 SNRPB SNX1 SNX13 SNX32 SNX8 SOCS5 SOS1 SOS2 SOX11 SOX17 SOX18 SOX5 SP3 SP6 SPACDR SPATA13 SPATA20 SPATA31D1 SPATA31H1 SPECC1L SPEG SPG11 SPG7 SPHKAP SPPL2C SPTA1 SREK1 SRPK1 SRPRB SSBP3 SSH1 STAG2 STAMBP STARD9 STK40 STPG3 STXBP5 SUGP2 SUPT16H SVEP1 SWAP70 SYNE1 SYTL2 TACC2 TACR1 TAF2 TAF4 TAF5L TANC1 TANC2 TAPBP TAS2R19 TAS2R41 TBC1D22B TBC1D32 TBXAS1 TCAIM TCF12 TCOF1 TDRD12 TDRD15 TDRD6 TECTA TEK TESMIN TET3 TEX2 TFIP11 TFRC TGFBR1 TGFBR2 THADA THAP3 THBS2 THBS3 TIAL1 TICRR TIGD1 TKFC TLL1 TLN2 TLR5 TLR6 TM9SF3 TMCC2 TMED5 TMEM132D TMEM139 TMEM205 TMEM260 TMEM37 TMEM63B TMPRSS11D TNFRSF6B TNFRSF8 TNKS TOE1 TPD52L3 TPP1 TPRG1 TPRG1L TRAF7 TRAPPC12 TRIM15 TRIM27 TRIM47 TRIM7 TRMT44 TRPC4AP TRPM5 TRPM7 TRPM8 TSHZ3 TSPAN15 TSPAN33 TTC21B TTC22 TTC29 TTC6 TTN TUBB4A TUT7 TXLNA TXNRD2 U2AF1 U2AF2 UBAP2L UBE2S UBL3 UBN2 ULK1 ULK3 UMODL1 UNC13A UNC5C UNC79 UPB1 URB1 URB2 USH1C USP24 USP9X UTF1 UTRN VAMP7 VAT1 VEZF1 VPS50 VRK2 VSNL1 VWA3B VXN WDFY3 WDR26 WDR46 WDR47 WDR5 WDR62 WDR74 WDR81 WDR90 WIZ XPR1 XTBD1 YBX1 YIF1A YPEL5 YTHDF1 YTHDF3 YY1 ZBED3 ZBED4 ZBTB11 ZBTB21 ZBTB47 ZC2HC1B ZC3H11A ZC3H18 ZC3H7B ZC4H2 ZFHX4 ZFYVE26 ZGRF1 ZMYM4 ZMYND11 ZMYND8 ZNF106 ZNF175 ZNF256 ZNF287 ZNF319 ZNF346 ZNF365 ZNF385C ZNF397 ZNF418 ZNF425 ZNF460 ZNF469 ZNF503 ZNF507 ZNF518B ZNF600 ZNF608 ZNF638 ZNF655 ZNF732 ZNF765 ZNF77 ZNF844 ZSCAN12 ZZEF1
Column: mmc2.xlsx-Table_S4-Unnamed_6; mmc2.xlsx-Table_S4-Unnamed_8

Genes (769): ABCA1 ABCA13 ABCA2 ABCC12 ABCC6 ABCD3 ABCF1 ABL2 ACADL ACAP3 ACD ACLY ACO1 ACOT12 ACSM1 ACTB ACTL6A ACTR8 ADAMTS4 ADARB2 ADCY8 ADGRA3 ADHFE1 ADNP AGBL2 AGFG2 AK3 AK9 AKAP8L ALMS1 AMER2 AMOTL1 ANGPTL7 ANKRD11 ANKRD13B ANKRD17 ANKRD26 ANKRD28 ANKRD37 ANKRD44 ANXA10 AP2M1 AP5Z1 APOL4 AQP8 ARF4 ARHGAP20 ARHGAP24 ARHGDIG ARID1A ARPC1B ASAP1 ASPDH ASTN2 ATF7IP ATG2A ATOSB ATP13A4 ATP4A ATP6V1A ATXN1 ATXN7L3 AURKA BAHD1 BARHL2 BAZ1B BAZ2B BCAR3 BCL9L BCOR BCS1L BDP1 BHLHE40 BIRC6 BLM BOP1 BRCA2 BRD10 BRIP1 BRPF1 BRSK2 BSN C1RL C5 C8B CABIN1 CABP4 CACNA1D CACNA1E CACNA1G CACNA1H CACNB1 CAD CAMK2G CAMSAP2 CAMTA1 CAPG CARMIL2 CASP10 CASP4 CASS4 CBL CCDC106 CCDC34 CCDC88A CCDC88C CCNF CDH11 CDH2 CDHR3 CDHR5 CDKL5 CDKN1C CDKN2AIP CDV3 CELSR1 CEP126 CEP192 CERS6 CFAP251 CFAP46 CHD1 CHD3 CHD4 CHD7 CHIT1 CILP2 CLK3 CLRN2 CLTC CMYA5 CNGB1 CNOT12 COL11A1 COL17A1 COL2A1 COL4A2 COL5A3 CORIN COX7A2L CPNE7 CPSF1 CREBBP CRISPLD2 CSMD1 CSNK2B CTCF CTNNA1 CTNND1 CTSZ CTU2 CUL7 CYP27C1 CYSLTR2 DACT1 DAPK3 DAXX DBN1 DCAF12L2 DCAF15 DCAF4 DCHS1 DDX27 DENND1A DENND4C DGCR8 DHX34 DHX58 DISP1 DISP3 DLG2 DMRT1 DNAAF5 DNAH11 DNAH14 DNAH5 DNAJC10 DNMBP DOC2A DOCK1 DRC3 DSC2 DVL1 DYNC1H1 DYNC1I2 DYNC2LI1 DYRK1A E2F6 E2F8 ECM2 ECT2L EDIL3 EEA1 EFCAB12 EFTUD2 EGF EHMT1 EHMT2 EIF3A EIF4A2 ELAVL3 EMILIN2 EP400 EPB41L5 EPHB3 EPHB4 ERI1 ESS2 ESYT1 ETV1 ETV3 EXT2 EYA1 F7 FAM114A2 FAM131A FAM3C FANCD2 FAT1 FBL FBN2 FBXL3 FBXO11 FBXO32 FBXO43 FBXO8 FCGBP FCGRT FGFR3 FIBP FLNB FMNL3 FMOD FNDC7 FOXD2 FOXP1 FOXR1 FRY FSD1L FSIP2 FZD8 FZD9 G6PC3 GAD2 GAL3ST4 GALNT18 GATA5 GCKR GCN1 GIGYF1 GIGYF2 GLUD2 GNB2 GOT2 GPR146 GPR150 GPRIN2 GRHL3 GRIN2A GRM7 H1-5 H2AC1 H2AC15 H3-3A H4C3 H6PD HBS1L HCN4 HDAC7 HDAC8 HDAC9 HEG1 HFE HHLA1 HIC2 HIF3A HIPK3 HIVEP1 HK1 HK2 HNRNPK HOXC4 HPSE HSPA1L HSPA2 HUS1 HUWE1 IFNA5 IFT122 IFT140 IFT80 IGF2R IGFBP6 IGFN1 IGSF6 IGSF9B IKZF1 IL22RA1 IMPG1 INPP4A INPPL1 INSRR INTS1 INVS IPO8 IPO9 IRF6 IRGC ITGB4 ITPRID2 IWS1 JADE1 JOSD1 KAT6B KAZN KCNK3 KCNMA1 KDM4C KDM5C KDM6B KIAA1143 KIAA1549L KIDINS220 KIF21A KIF5B KIF7 KLK3 KMT2A KMT2D KNDC1 KPNA1 KRT27 KRT36 KRT71 KRTAP13-3 LAMA1 LAMB1 LARGE1 LAS1L LCA5 LILRB1 LIN7C LLGL2 LMLN LONP1 LPP LRATD1 LRFN3 LRRC49 LRRC73 LRRIQ1 LRTM2 LRWD1 LTA LZTR1 MAB21L2 MACF1 MAEL MAF MARK2 MAX MBD3 MCF2L MCM5 MCOLN1 MCOLN2 MCU MDN1 MECOM MED12 MED13L MEIS2 MEN1 MEX3C MGA MGAT5 MIB1 MIDN MIPOL1 MKNK1 MMP17 MMP9 MN1 MOB1B MPL MSI1 MUC17 MUC4 MVD MVP MYCBPAP MYH3 MYO15A MYO1E MYO9A NAA25 NAV3 NBEAL2 NBR1 NCOR1 NEB NEDD4L NEIL1 NEK7 NFRKB NHERF2 NIPBL NLGN2 NLRP1 NLRP10 NLRP6 NOL11 NONO NOTCH2 NOX5 NPEPPS NRF1 NUBP2 NUDT7 NUP98 NUTM1 OBSCN OFD1 OR4X1 OR5K2 OR5T1 OR6C75 OSBPL9 OSGEPL1 OTOA PADI1 PANX1 PAPPA PARP6 PATJ PAX8 PBX1 PC PCDHA1 PCDHA4 PCDHAC1 PDE6B PDZD7 PEG3 PER1 PGD PGM2 PHF21B PHIP PI4K2B PIEZO2 PIGO PIK3CA PIK3R6 PITRM1 PKHD1L1 PKN1 PLA2G3 PLD2 PLD3 PLEC PLEKHM2 PLK4 PLXNA2 PLXNB2 PNPLA2 POFUT2 POLE POLM POLR1F POLR2A POLR2B POMT2 POPDC3 PPFIA3 PPM1J PPP1R21 PPP2R1A PPP2R5D PPP6C PRDM13 PRDM16 PREP PRICKLE1 PRKCI PRKDC PRMT9 PRR12 PRR14L PRRC2B PRRC2C PRTG PSMC3 PTCH1 PTPN7 PTPRB PTPRF PTPRU PUF60 PYCR2 PYGM R3HCC1L RAB24 RAB31 RAD51 RALGAPA1 RANBP17 RAPGEF1 RAPGEF3 RBBP6 RBM10 RBM47 RBMS1 RBX1 REEP3 REG4 RERE RESF1 REXO1 RFC5 RFX1 RGS3 RIPOR3 RLF RMDN2 RNF111 RNF123 RNF144A RNF208 RNF213 RNF39 RPL12 RPL5 RPRD1A RPRD2 RPS2 RPS6 RYR1 SAMD4B SAP130 SARDH SATB2 SBNO2 SCAF11 SCAF4 SCAMP2 SEC16A SEMA4F SERPINA1 SERPINA12 SETBP1 SETD6 SF1 SF3B4 SFR1 SFTPA2 SGSM2 SGTB SH3BP1 SIGIRR SIKE1 SIN3A SIN3B SIRPA SIRPG SKIC3 SKIL SKOR1 SLC18A1 SLC22A1 SLC22A2 SLC25A23 SLC25A35 SLC25A41 SLC26A6 SLC2A9 SLC30A6 SLC49A4 SLC4A4 SLC5A8 SLC5A9 SLC6A19 SLC6A2 SLC7A14 SLC9A2 SLIT1 SMAD4 SMARCB1 SMC1A SMC3 SMC5 SMC6 SNAI1 SNAPC5 SND1 SNF8 SNIP1 SNRPB SNX1 SNX13 SNX32 SOCS5 SOS1 SOS2 SOX11 SOX18 SOX5 SP3 SP6 SPATA13 SPATA20 SPATA31D1 SPECC1L SPG11 SPG7 SPHKAP SREK1 SRPK1 SRPRB SSBP3 SSH1 STAG2 STAMBP STARD9 STXBP5 SUGP2 SUPT16H SWAP70 SYNE1 SYTL2 TACC2 TACR1 TAF4 TAF5L TANC1 TANC2 TAPBP TAS2R19 TAS2R41 TBC1D22B TBXAS1 TCF12 TCOF1 TDRD12 TDRD15 TDRD6 TEK TESMIN TET3 TEX2 TFIP11 TFRC TGFBR1 TGFBR2 THADA THAP3 THBS2 THBS3 TIAL1 TICRR TIGD1 TKFC TLR5 TLR6 TM9SF3 TMCC2 TMED5 TMEM132D TMEM139 TMEM205 TMEM260 TMEM37 TMEM63B TMPRSS11D TNFRSF6B TNFRSF8 TNKS TPP1 TPRG1 TRAF7 TRIM15 TRIM27 TRIM47 TRIM7 TRMT44 TRPC4AP TRPM5 TRPM7 TRPM8 TSHZ3 TSPAN15 TSPAN33 TTC22 TTC6 TTN TUBB4A TUT7 TXLNA TXNRD2 U2AF1 U2AF2 UBAP2L UBE2S UBL3 UBN2 ULK1 ULK3 UNC13A UPB1 URB1 USH1C USP24 USP9X UTF1 UTRN VAMP7 VAT1 VEZF1 VRK2 VWA3B WDFY3 WDR26 WDR46 WDR47 WDR5 WDR62 WDR90 WIZ XPR1 XTBD1 YBX1 YPEL5 YTHDF1 YY1 ZBED3 ZBED4 ZBTB11 ZBTB47 ZC2HC1B ZC3H11A ZC3H18 ZC3H7B ZC4H2 ZFHX4 ZFYVE26 ZMYM4 ZMYND11 ZMYND8 ZNF106 ZNF175 ZNF256 ZNF319 ZNF346 ZNF365 ZNF397 ZNF418 ZNF425 ZNF460 ZNF469 ZNF503 ZNF600 ZNF608 ZNF638 ZNF655 ZNF732 ZNF765 ZNF77 ZNF844 ZZEF1
Column: mmc2.xlsx-Table_S9-Table_S9_Denovolyzer_enrichment_results_by_gene_in_the_full_cohort_and_by_syndromic_status

Genes (770): ABCA1 ABCA13 ABCA2 ABCC12 ABCC6 ABCD3 ABCF1 ABL2 ACADL ACAP3 ACD ACLY ACO1 ACOT12 ACSM1 ACTB ACTL6A ACTR8 ADAMTS4 ADARB2 ADCY8 ADGRA3 ADHFE1 ADNP AGBL2 AGFG2 AK3 AK9 AKAP8L ALMS1 AMER2 AMOTL1 ANGPTL7 ANKRD11 ANKRD13B ANKRD17 ANKRD26 ANKRD28 ANKRD37 ANKRD44 ANXA10 AP2M1 AP5Z1 APOL4 AQP8 ARF4 ARHGAP20 ARHGAP24 ARHGDIG ARID1A ARPC1B ASAP1 ASPDH ASTN2 ATF7IP ATG2A ATOSB ATP13A4 ATP4A ATP6V1A ATXN1 ATXN7L3 AURKA BAHD1 BARHL2 BAZ1B BAZ2B BCAR3 BCL9L BCOR BCS1L BDP1 BHLHE40 BIRC6 BLM BOP1 BRCA2 BRD10 BRIP1 BRPF1 BRSK2 BSN C1RL C5 C8B CABIN1 CABP4 CACNA1D CACNA1E CACNA1G CACNA1H CACNB1 CAD CAMK2G CAMSAP2 CAMTA1 CAPG CARMIL2 CASP10 CASP4 CASS4 CBL CCDC106 CCDC34 CCDC88A CCDC88C CCNF CDH11 CDH2 CDHR3 CDHR5 CDKL5 CDKN1C CDKN2AIP CDV3 CELSR1 CEP126 CEP192 CERS6 CFAP251 CFAP46 CHD1 CHD3 CHD4 CHD7 CHIT1 CILP2 CLK3 CLRN2 CLTC CMYA5 CNGB1 CNOT12 COL11A1 COL17A1 COL2A1 COL4A2 COL5A3 CORIN COX7A2L CPNE7 CPSF1 CREBBP CRISPLD2 CSMD1 CSNK2B CTCF CTNNA1 CTNND1 CTSZ CTU2 CUL7 CYP27C1 CYSLTR2 DACT1 DAPK3 DAXX DBN1 DCAF12L2 DCAF15 DCAF4 DCHS1 DDX27 DENND1A DENND4C DGCR8 DHX34 DHX58 DISP1 DISP3 DLG2 DMRT1 DNAAF5 DNAH11 DNAH14 DNAH5 DNAJC10 DNMBP DOC2A DOCK1 DRC3 DSC2 DVL1 DYNC1H1 DYNC1I2 DYNC2LI1 DYRK1A E2F6 E2F8 ECM2 ECT2L EDIL3 EEA1 EFCAB12 EFTUD2 EGF EHMT1 EHMT2 EIF3A EIF4A2 ELAVL3 EMILIN2 EP400 EPB41L5 EPHB3 EPHB4 ERI1 ESS2 ESYT1 ETV1 ETV3 EXT2 EYA1 F7 FAM114A2 FAM131A FAM3C FANCD2 FAT1 FBL FBN2 FBXL3 FBXO11 FBXO32 FBXO43 FBXO8 FCGBP FCGRT FGFR3 FIBP FLNB FMNL3 FMOD FNDC7 FOXD2 FOXP1 FOXR1 FRY FSD1L FSIP2 FZD8 FZD9 G6PC3 GAD2 GAL3ST4 GALNT18 GATA5 GCKR GCN1 GIGYF1 GIGYF2 GLUD2 GNB2 GOT2 GPR146 GPR150 GPRIN2 GRHL3 GRIN2A GRM7 H1-5 H2AC1 H2AC15 H3-3A H4C3 H6PD HBS1L HCN4 HDAC7 HDAC8 HDAC9 HEG1 HFE HHLA1 HIC2 HIF3A HIPK3 HIVEP1 HK1 HK2 HNRNPK HOXC4 HPSE HSPA1L HSPA2 HUS1 HUWE1 IFNA5 IFT122 IFT140 IFT80 IGF2R IGFBP6 IGFN1 IGSF6 IGSF9B IKZF1 IL22RA1 IMPG1 INPP4A INPPL1 INSRR INTS1 INVS IPO8 IPO9 IRF6 IRGC ITGB4 ITPRID2 IWS1 JADE1 JOSD1 KAT6B KAZN KCNK3 KCNMA1 KDM4C KDM5C KDM6B KIAA1143 KIAA1549L KIDINS220 KIF21A KIF5B KIF7 KLK3 KMT2A KMT2D KNDC1 KPNA1 KRT27 KRT36 KRT71 KRTAP13-3 LAMA1 LAMB1 LARGE1 LAS1L LCA5 LILRB1 LIN7C LLGL2 LMLN LONP1 LPP LRATD1 LRFN3 LRRC49 LRRC73 LRRIQ1 LRTM2 LRWD1 LTA LZTR1 MAB21L2 MACF1 MAEL MAF MARK2 MAX MBD3 MCF2L MCM5 MCOLN1 MCOLN2 MCU MDN1 MECOM MED12 MED13L MEIS2 MEN1 MEX3C MGA MGAT5 MIB1 MIDN MIPOL1 MKNK1 MMP17 MMP9 MN1 MOB1B MPL MSI1 MUC17 MUC4 MVD MVP MYCBPAP MYH3 MYO15A MYO1E MYO9A NAA25 NAV3 NBEAL2 NBR1 NCOR1 NEB NEDD4L NEIL1 NEK7 NFRKB NHERF2 NIPBL NLGN2 NLRP1 NLRP10 NLRP6 NOL11 NONO NOTCH2 NOX5 NPEPPS NRF1 NUBP2 NUDT7 NUP98 NUTM1 OBSCN OFD1 OR4X1 OR5K2 OR5T1 OR6C75 OSBPL9 OSGEPL1 OTOA PADI1 PANX1 PAPPA PARP6 PATJ PAX8 PBX1 PC PCDHA1 PCDHA4 PCDHAC1 PDE6B PDZD7 PEG3 PER1 PGD PGM2 PHF21B PHIP PI4K2B PIEZO2 PIGO PIK3CA PIK3R6 PITRM1 PKHD1L1 PKN1 PLA2G3 PLD2 PLD3 PLEC PLEKHM2 PLK4 PLXNA2 PLXNB2 PNPLA2 POFUT2 POLE POLM POLR1F POLR2A POLR2B POMT2 POPDC3 PPFIA3 PPM1J PPP1R21 PPP2R1A PPP2R5D PPP6C PRDM13 PRDM16 PREP PRICKLE1 PRKCI PRKDC PRMT9 PRR12 PRR14L PRRC2B PRRC2C PRTG PSMC3 PTCH1 PTPN7 PTPRB PTPRF PTPRU PUF60 PYCR2 PYGM R3HCC1L RAB24 RAB31 RAD51 RALGAPA1 RANBP17 RAPGEF1 RAPGEF3 RBBP6 RBM10 RBM47 RBMS1 RBX1 REEP3 REG4 RERE RESF1 REXO1 RFC5 RFX1 RGS3 RIPOR3 RLF RMDN2 RNF111 RNF123 RNF144A RNF208 RNF213 RNF39 RPL12 RPL5 RPRD1A RPRD2 RPS2 RPS6 RYR1 SAMD4B SAP130 SARDH SATB2 SBNO2 SCAF11 SCAF4 SCAMP2 SEC16A SEMA4F SEPTIN2 SERPINA1 SERPINA12 SETBP1 SETD6 SF1 SF3B4 SFR1 SFTPA2 SGSM2 SGTB SH3BP1 SIGIRR SIKE1 SIN3A SIN3B SIRPA SIRPG SKIC3 SKIL SKOR1 SLC18A1 SLC22A1 SLC22A2 SLC25A23 SLC25A35 SLC25A41 SLC26A6 SLC2A9 SLC30A6 SLC49A4 SLC4A4 SLC5A8 SLC5A9 SLC6A19 SLC6A2 SLC7A14 SLC9A2 SLIT1 SMAD4 SMARCB1 SMC1A SMC3 SMC5 SMC6 SNAI1 SNAPC5 SND1 SNF8 SNIP1 SNRPB SNX1 SNX13 SNX32 SOCS5 SOS1 SOS2 SOX11 SOX18 SOX5 SP3 SP6 SPATA13 SPATA20 SPATA31D1 SPECC1L SPG11 SPG7 SPHKAP SREK1 SRPK1 SRPRB SSBP3 SSH1 STAG2 STAMBP STARD9 STXBP5 SUGP2 SUPT16H SWAP70 SYNE1 SYTL2 TACC2 TACR1 TAF4 TAF5L TANC1 TANC2 TAPBP TAS2R19 TAS2R41 TBC1D22B TBXAS1 TCF12 TCOF1 TDRD12 TDRD15 TDRD6 TEK TESMIN TET3 TEX2 TFIP11 TFRC TGFBR1 TGFBR2 THADA THAP3 THBS2 THBS3 TIAL1 TICRR TIGD1 TKFC TLR5 TLR6 TM9SF3 TMCC2 TMED5 TMEM132D TMEM139 TMEM205 TMEM260 TMEM37 TMEM63B TMPRSS11D TNFRSF6B TNFRSF8 TNKS TPP1 TPRG1 TRAF7 TRIM15 TRIM27 TRIM47 TRIM7 TRMT44 TRPC4AP TRPM5 TRPM7 TRPM8 TSHZ3 TSPAN15 TSPAN33 TTC22 TTC6 TTN TUBB4A TUT7 TXLNA TXNRD2 U2AF1 U2AF2 UBAP2L UBE2S UBL3 UBN2 ULK1 ULK3 UNC13A UPB1 URB1 USH1C USP24 USP9X UTF1 UTRN VAMP7 VAT1 VEZF1 VRK2 VWA3B WDFY3 WDR26 WDR46 WDR47 WDR5 WDR62 WDR90 WIZ XPR1 XTBD1 YBX1 YPEL5 YTHDF1 YY1 ZBED3 ZBED4 ZBTB11 ZBTB47 ZC2HC1B ZC3H11A ZC3H18 ZC3H7B ZC4H2 ZFHX4 ZFYVE26 ZMYM4 ZMYND11 ZMYND8 ZNF106 ZNF175 ZNF256 ZNF319 ZNF346 ZNF365 ZNF397 ZNF418 ZNF425 ZNF460 ZNF469 ZNF503 ZNF600 ZNF608 ZNF638 ZNF655 ZNF732 ZNF765 ZNF77 ZNF844 ZZEF1
Column: mmc2.xlsx-Table_S10-Table_S10_Denovolyzer_enrichment_results_by_gene_in_gnomAD_v4_1_1_de_novo_dataset_for_all_genes_with_DNs_in_CPSeq

Paper: PMC12808955 (part 1 of 2)
